Paper: PMC8104159
Gene lists read by software from the paper's tables and supplementary files (Rummagene). Names were converted to human gene symbols, whatever the organism studied; row order is not kept.

Column: MGG3-9-e1609.nxml--Multiplex_families_segregating_hearing_Impairment
Genes (15): ADGRV1, CDH23, GJB3, GSDME, LRTOMT, MYH14, MYO15A, MYO7A, STRC, TMPRSS3, TPRN, TRIOBP, USH1C, USH2A, WFS1
